Paper: PMC8014065
Source: Rummagene, which extracts columns of genes from supplementary tables. Genes are given as human symbols even where the study used another organism, and not in the table's order.

Column: IID3-9-419-s001.docx-0-Details_of_antibody_panel_Clone_Dye_1
Caption: Supporting information  Click here for additional data file
Genes (18): ICOS ITGAX IL3RA CD14 CD19 NCAM1 SDC1 CD1C CXCR5 CD8A IL2 CD38 CD4 CD80 CD40LG LAMP1 CD27 CD86
